Paper: PMC12624043
Gene lists read by software from the paper's tables and supplementary files (Rummagene). Names were converted to human gene symbols, whatever the organism studied; row order is not kept.

Column: 44318_2025_567_MOESM5_ESM.xlsx-Table-GENE_SYMBOL
Genes (106): AASS ACTB AHNAK AKT1 ALOX12B ANKK1 ARHGAP35 ATM ATR BLM CARD11 CATSPERD CBFB CD300LB CDC23 CDH1 CDH8 CDK12 CERK CHEK1 CPM CTNNB1 CUL3 DDX3X DNMT1 DNMT3A EGFR EPHB1 ERBB4 FANCE FAT1 FAT3 FBXW7 FH FLT1 FYN HLA-A HMCN1 HSP90AA1 IDH1 IGF1R INPP4B INSR INSRR IRF1 IRF3 IRS1 ITGA2 JAK1 JAK2 JAK3 KCNJ12 KLB KRAS LIG1 MAP2K1 MAP3K21 MKNK1 MOGAT1 MRE11 MSH2 MTO1 MTOR NOTCH1 NTM NUP93 PARK7 PARP1 PAXIP1 PIP4K2A PLCG1 PLCG2 POLB PPP6C PRKAR1A PRKCG PTEN PTPRC PTPRF PTPRS PTPRT RAD21 RHOA RIF1 RPS6KB2 SERPINA1 SF3B1 SGK1 SHARPIN SLC12A8 SLITRK6 SOX11 SPOP STK11 SYT3 TERT TET2 TMEM132B TNFAIP3 TP53 TSSK1B USP13 VHL WWP2 XRCC3 XRCC6

Column: 44318_2025_567_MOESM6_ESM.xlsx-Table-GENE
Genes (109): A2ML1 ABHD12 ACTG1 ADGRF5 AGO2 ANOS1 AR ATP2A2 ATP7B BBS12 BCS1L CAD CAMK2A CAPN15 CBS CPS1 CYBB DHCR7 DSP EIF2B5 F5 F8 FBXO8 FCSK FECH FGF23 FMNL2 G6PD GALC GAN GCK GHR GLDC GNA12 GPI GRM7 HAAO HBB HLA-DPB1 HMBS HOXD13 IDS INSR IRS1 KCNB1 KLB KPNB1 LZTR1 MARK2 MARS1 MATN3 MITF MME MOGAT1 MPI MPZ MTHFD1 MYH9 MYO9A NME1 NRCAM PAH PC PDHA1 PDPR PHEX PIGW PINK1 PLCG2 PLOD2 PMS2 POLB POLR2A POR PRKCG PROS1 PTEN RAC1 RANBP2 RPS19 RUNX2 SH2D1A SLC13A5 SLC25A42 SLC26A3 SLC26A4 SLC3A1 SLC52A2 SMC1A SMPD1 SOD1 SOX11 SPAST STAT3 SYT3 TBK1 TGFBR2 TGM1 TIFA TLN2 TMPRSS6 TP53 TSC2 UHMK1 UROS VHL VKORC1 XRCC3 YWHAZ
